Paper: PMC4911735
Source: Rummagene, which extracts columns of genes from supplementary tables. Genes are given as human symbols even where the study used another organism, and not in the table's order.

Column: TODENTJ-10-182.nxml--Groups_n_3
Caption: **2**  Group treatment by the substance utilizedG1G2G3G4G5G6G7G8
Genes (6): BAG6, C6orf47, CLIC1, GPANK1, MSH5, PRB3
